Paper: PMC9126928 (part 4 of 5)
Source: Rummagene, which extracts columns of genes from supplementary tables. Genes are given as human symbols even where the study used another organism, and not in the table's order.

Column: 41421_2022_394_MOESM7_ESM.xlsx-IBL-Unnamed_7
Caption: genes between the white and black hsHFs in each individual cell groups (Supplementary Table **S6**)  Supplementary table S6
Genes (2133): AASDHPPT, ABCD3, ABCE1, ABHD17A, ABHD5, ABI3BP, ABLIM1, ACADVL, ACAT1, ACAT2, ACBD3, ACIN1, ACO2, ACP5, ACSL1, ACSL3, ACTB, ACTG1, ACTN1, ACTN4, ACTR10, ACTR1A, ACTR2, ACTR3, ADAM15, ADAM17, ADAR, ADD1, ADGRB1, ADGRG1, ADGRL3, ADI1, ADIRF, ADNP, ADRM1, ADTRP, AFF4, AGAP3, AGGF1, AGPAT2, AGTRAP, AHCYL1, AHI1, AHNAK, AHNAK2, AHSA1, AIMP1, AK1, AK3, AK4, AKAP13, AKAP8L, AKAP9, AKR1A1, AKT2, ALDH3A2, ALDH3B2, ALG3, ALG5, ALYREF, AMD1, AMOTL1, ANAPC5, ANAPC7, ANK3, ANKH, ANKLE2, ANKRD11, ANKRD17, ANKRD22, ANKRD39, ANKRD49, ANP32B, ANXA11, ANXA2, ANXA3, ANXA4, ANXA7, ANXA8, ANXA8L1, AP1S1, AP2M1, AP3D1, AP3S1, APEH, APH1A, APLP2, APOC1, APOE, APP, APPL1, APPL2, AQP3, ARF1, ARF5, ARF6, ARFGAP2, ARFGEF1, ARFRP1, ARGLU1, ARHGAP21, ARHGAP32, ARHGAP35, ARHGAP5, ARHGDIA, ARHGEF1, ARHGEF12, ARHGEF19, ARID1A, ARID1B, ARID4A, ARID4B, ARID5B, ARIH1, ARL1, ARL2, ARL4A, ARL4D, ARL5A, ARL6IP4, ARL8B, ARMCX1, ARPC1A, ARPC1B, ARPC2, ARPC4, ARPP19, ARRDC3, ARSA, ASCL2, ASH1L, ASPH, ATF4, ATF6B, ATF7IP, ATG12, ATG4D, ATL2, ATN1, ATP1A1, ATP1B3, ATP2A2, ATP2B1, ATP2B4, ATP2C1, ATP5F1A, ATP5F1D, ATP5F1E, ATP5MC1, ATP5MC2, ATP5MC3, ATP5ME, ATP5MF, ATP5MG, ATP5MJ, ATP5PO, ATP6AP1, ATP6AP2, ATP6V0B, ATP6V0D1, ATP6V0E1, ATP6V1B2, ATP6V1D, ATP6V1F, ATRX, ATXN2, ATXN7L3B, AUH, AUP1, AURKAIP1, B3GAT3, B4GALT1, BAALC, BAG5, BAG6, BANF1, BAP1, BAX, BAZ1B, BAZ2B, BBLN, BBOX1, BCAM, BCAP31, BCCIP, BCL11A, BCL7A, BCL7C, BCLAF1, BDP1, BECN1, BHLHE22, BICD2, BID, BIRC2, BLOC1S1, BLOC1S4, BLOC1S6, BLVRA, BLVRB, BNC2, BNIP3, BNIPL, BOD1L1, BOK, BORCS5, BPNT2, BPTF, BRD4, BRMS1, BROX, BSG, BTF3, BTG2, BUB3, BUD31, BZW2, C12orf75, C19orf53, C1orf21, C1orf35, C1orf56, C5orf46, C6orf132, C6orf62, C8orf33, C9orf78, CA2, CACYBP, CALCOCO2, CALD1, CALM2, CALM3, CALML5, CALR, CAMSAP3, CANX, CAPG, CAPN1, CAPN2, CAPNS1, CAPNS2, CAPZA1, CAPZB, CARD18, CARHSP1, CARMIL1, CASK, CASP1, CASP14, CASP4, CASP8AP2, CAST, CASZ1, CAT, CAV2, CBLN2, CBR3, CBX5, CCDC14, CCDC186, CCDC34, CCDC47, CCDC51, CCDC59, CCDC6, CCNC, CCND1, CCND2, CCNI, CCNL2, CCNY, CCT4, CCT5, CCT7, CCZ1, CD109, CD151, CD164, CD24, CD44, CD59, CD81, CD82, CD99, CDC123, CDC26, CDC42, CDC42EP3, CDC42EP4, CDC42SE1, CDC50A, CDC5L, CDC73, CDCP1, CDH1, CDIPT, CDK12, CDK16, CDKN1A, CDV3, CEBPA, CEBPB, CEBPD, CEBPZ, CELSR2, CENPB, CENPC, CEP350, CEP57, CERS4, CERS6, CERT1, CES2, CETN3, CFL1, CHCHD2, CHD2, CHD6, CHD9, CHI3L1, CHID1, CHMP1B, CHMP3, CHMP4B, CHMP4C, CHMP6, CHN2, CHP1, CHST2, CHTF8, CIAO1, CIAPIN1, CIB1, CIB2, CIRBP, CISD2, CKAP4, CKB, CKLF, CLASP1, CLCA2, CLCN3, CLDN1, CLDN8, CLIC3, CLIC4, CLIP1, CLIP4, CLPP, CLPTM1, CLSTN1, CLTC, CMC1, CMC2, CMPK1, CMTM6, CMYA5, CNKSR3, CNN2, CNN3, CNOT1, CNOT12, CNOT2, CNOT4, CNOT6L, CNOT7, CNOT9, CNP, CNPY2, COA3, COA4, COBLL1, COL5A3, COL6A1, COL7A1, COMMD4, COMT, COPB1, COPB2, COPE, COPRS, COPS4, COPS5, COPS9, COPZ1, COX20, COX4I1, COX5B, COX6A1, COX6B1, COX6C, COX7A2, COX7B, COX7C, COX8A, COXFA4L2, CPA4, CPNE1, CPSF6, CREB3, CREB5, CREBZF, CREG1, CRIM1, CRIP2, CRK, CRKL, CRYAB, CSDE1, CSE1L, CSNK1A1, CSNK1D, CSNK1E, CSRP1, CST3, CST6, CSTA, CSTB, CTBP1, CTDNEP1, CTDSP1, CTDSP2, CTDSPL, CTNNA1, CTNNB1, CTNNBIP1, CTNNBL1, CTNND1, CTNND2, CTR9, CTSA, CTSC, CTSD, CTSV, CTTN, CUL5, CWH43, CXADR, CXCL12, CXCL14, CXCL16, CXXC5, CYB5R1, CYBA, CYP1B1, CYSTM1, CYTH2, DAAM1, DACH1, DAG1, DAPL1, DARS1, DAZAP1, DAZAP2, DBI, DBNL, DCAF6, DCTN1, DCUN1D1, DCXR, DDAH2, DDIT4, DDOST, DDR1, DDRGK1, DDT, DDX1, DDX17, DDX18, DDX21, DDX24, DDX3X, DDX42, DDX46, DDX5, DDX52, DDX6, DEAF1, DECR1, DEF6, DEGS1, DEK, DEPTOR, DFFA, DGCR2, DHCR24, DHCR7, DHX15, DHX29, DHX9, DIAPH2, DIDO1, DIP2B, DIPK2A, DKC1, DMKN, DNAJA2, DNAJB1, DNAJB14, DNAJB2, DNAJC10, DNAJC15, DNAJC21, DNAJC4, DNAJC7, DPM3, DPP7, DPY30, DPYSL2, DR1, DRAP1, DSC2, DSC3, DSG1, DSG3, DSP, DST, DSTN, DUS1L, DUSP14, DUSP7, DVL3, DYNC1H1, DYNC1I2, DYNC1LI1, DYNC1LI2, DYNC2I2, DYNLRB1, EAPP, ECH1, ECHDC1, ECHDC2, ECHS1, ECI1, ECSIT, EDF1, EEA1, EEF1D, EEF2, EFCAB14, EFHD2, EFNA3, EFNA5, EFNB2, EFS, EGFL6, EGR2, EHD2, EHMT1, EI24, EIF1AX, EIF1B, EIF2AK1, EIF2AK2, EIF2S3, EIF3A, EIF3D, EIF3E, EIF3G, EIF3J, EIF3M, EIF4A1, EIF4A2, EIF4B, EIF4E2, EIF4EBP2, EIF4G1, EIF4G2, EIF4H, EIF5, EIF5A, EIF5B, ELAVL1, ELF1, ELF2, ELOB, ELOVL1, EMC10, EMC2, EML2, EMP2, ENAH, ENDOD1, ENDOG, ENO1, ENSA, ENTPD2, EPHB3, EPHB6, EPHX2, EPM2AIP1, EPN2, EPN3, EPRS1, EPS8L2, ERBB2, ERBB3, ERBIN, ERGIC1, ERGIC3, ERH, ERI3, ERICH1, ERP29, ERP44, ESD, ESF1, ESYT1, ETF1, ETNK1, EVA1A, EVPL, EXOSC6, EZR, F11R, FABP4, FABP5, FABP9, FAM114A1, FAM120A, FAM133B, FAM13A, FAM162A, FAM3C, FANCF, FASTK, FBL, FBLN7, FBXO21, FBXO3, FBXO30, FBXO32, FBXO42, FBXO7, FBXW2, FBXW5, FBXW7, FCGRT, FDXR, FGFR1, FHDC1, FHIP2B, FHL2, FILIP1L, FIP1L1, FKBP1A, FKBP1B, FKBP3, FKBP4, FKBP8, FKBP9, FLII, FLNA, FLNB, FLOT2, FLRT2, FLRT3, FNTA, FOS, FOSL2, FOXC1, FOXN3, FRG1, FRMD8, FSCN1, FTH1, FTL, FURIN, FUS, FXR1, FXYD3, FXYD6, FYTTD1, FZD3, FZD6, FZD7, GABARAP, GADD45A, GADD45G, GALNT1, GALNT11, GAS6, GASK1B, GATA3, GATAD2A, GATM, GBP2, GCC2, GCHFR, GCLC, GCLM, GET3, GFUS, GGH, GGNBP2, GGT6, GHITM, GID8, GIPC1, GJA1, GJB2, GJB3, GJB5, GJB6, GLO1, GLOD4, GLRX5, GLS, GLTP, GLUL, GMDS, GNA11, GNAI2, GNAI3, GNAL, GNAQ, GNB1, GNB2, GNG12, GOLGA2, GOLGA4, GOLGA8B, GOLGB1, GORASP2, GPAA1, GPATCH2, GPATCH8, GPBP1, GPBP1L1, GPC1, GPC6, GPI, GPNMB, GPR108, GPR137B, GPX1, GPX4, GRHL1, GRINA, GRK2, GRN, GRP, GRSF1, GSK3B, GSN, GSS, GSTA4, GSTP1, GSTT2B, GTF2A2, GTF2I, H1-10, H2AJ, H4C3, HACL2, HADHA, HADHB, HDAC1, HDAC2, HDAC5, HDLBP, HEBP2, HEG1, HERPUD1, HES4, HGS, HIF1A, HIGD1A, HIGD2A, HIPK2, HLA-B, HLA-E, HM13, HMGA1, HMGB1, HMGB2, HMGCR, HMGN2, HMGN3, HNRNPA0, HNRNPA1, HNRNPA2B1, HNRNPA3, HNRNPAB, HNRNPC, HNRNPD, HNRNPDL, HNRNPF, HNRNPH1, HNRNPH3, HNRNPK, HNRNPL, HNRNPM, HNRNPR, HNRNPU, HNRNPUL1, HOXC13, HP1BP3, HPF1, HR, HRAS, HSF1, HSP90AB1, HSP90B1, HSPA1A, HSPA1B, HSPA2, HSPA4, HSPA4L, HSPA5, HSPA8, HSPA9, HSPB1, HSPD1, HSPH1, HUWE1, IARS2, IBTK, ID1, ID3, ID4, IDH2, IDH3A, IDI1, IER3, IER5L, IFFO2, IFI27L2, IFTAP, IGBP1, IGFBP7, IGSF3, IK, IL17RC, IL17RE, IL18, IL20RA, IL20RB, ILF2, ILF3, IMMP1L, IMMT, IMPA2, IMPDH2, INPP1, INSR, INTS6, IP6K2, IPO5, IPO7, IQGAP1, IREB2, IRF2BP2, IRF3, IRF6, IRX2, IRX4, ISOC1, ISOC2, ITGA6, ITGAE, ITGAV, ITGB4, ITGB5, ITGB8, ITM2A, ITPR3, ITPRID2, JAG1, JAK1, JMJD1C, JOSD2, JUN, JUNB, JUP, KANK1, KAT6A, KCTD1, KDELR1, KDELR2, KDM5B, KHDRBS1, KHSRP, KIAA0930, KIAA1191, KIAA2013, KIF1B, KIF21A, KIF5B, KIFBP, KLC3, KLF4, KLF6, KLHDC3, KLK1, KMT2E, KMT5A, KPNA4, KPNA6, KPNB1, KRT10, KRT14, KRT17, KRT25, KRT27, KRT28, KRT31, KRT32, KRT35, KRT5, KRT6C, KRT71, KRT75, KRT81, KRT83, KRT85, KRTAP11-1, KRTDAP, KTN1, LAD1, LAMA5, LAMP1, LAMP2, LANCL1, LAP3, LAPTM4B, LARGE2, LARP1, LARP1B, LARP4, LARP4B, LDAF1, LDHA, LEPROT, LETM1, LGALS1, LGALS3, LGALS3BP, LGALS7, LGALS7B, LGALS8, LGALSL, LGMN, LHX2, LIMA1, LIMK2, LMAN1, LMAN2, LMBRD1, LMCD1, LMF2, LMNA, LONP2, LOXL1, LPCAT2, LPIN3, LPP, LRATD1, LRP10, LRRC41, LRRC47, LRRC75A, LRRC8A, LRRFIP1, LSM12, LSM14A, LSM3, LSM7, LTBP3, LTBP4, LTBR, LTN1, LUC7L2, LUC7L3, LY6D, LYPD3, LYPD6, LYPLA1, LYPLA2, LYPLAL1, LYSET, M6PR, MACF1, MACROD1, MACROH2A1, MAF, MAF1, MAGOHB, MAGT1, MANSC1, MAP2K2, MAP3K1, MAP3K2, MAP4, MAP4K5, MAP7, MAPK1, MAPK13, MAPK6, MAPKAPK2, MAPKAPK3, MARCKS, MARK3, MAST4, MAT2A, MAZ, MBD3, MBNL1, MBNL2, MBOAT7, MBTPS1, MCAM, MCL1, MCRIP1, MCRS1, MCTS1, MCUR1, MDH2, MDM4, MEAF6, MED19, MED31, MEGF9, MEIS2, MESD, MEST, METRN, METTL26, MFAP1, MFN1, MFSD6, MGAT1, MGAT4B, MGLL, MGMT, MGP, MGST1, MGST2, MIB2, MICALL1, MICOS13, MIDN, MIF, MIMS2, MIS18BP1, MLF2, MLLT11, MMADHC, MMP24OS, MOB1A, MOB2, MORF4L2, MPC1, MPHOSPH8, MPST, MPZL1, MPZL2, MRC2, MRFAP1, MRFAP1L1, MRPL12, MRPL18, MRPL2, MRPL22, MRPL23, MRPL24, MRPL28, MRPL4, MRPL41, MRPL42, MRPL51, MRPL52, MRPL54, MRPL57, MRPL9, MRPS12, MRPS18B, MRPS21, MRPS23, MRPS26, MRPS33, MRPS34, MRPS6, MRPS7, MRPS9, MSN, MT-ATP6, MT-CO1, MT-CO2, MT-CO3, MT-CYB, MT-ND1, MT-ND2, MT-ND3, MT-ND4, MT-ND4L, MT-ND6, MT1X, MT2A, MT4, MTCH1, MTDH, MTIF3, MTLN, MTPN, MTSS1, MTUS1, MUC15, MVP, MXD4, MYCBP2, MYH10, MYH14, MYH9, MYL12A, MYL9, MYO19, MYO1B, MYO1C, MYO9A, MYOF, N4BP2L2, NAA20, NAA50, NAGK, NAP1L4, NAPA, NAPRT, NARS1, NBEAL2, NBR1, NCAPH2, NCBP2, NCK1, NCK2, NCKAP1, NCOR1, NCOR2, NDRG1, NDRG2, NDUFA1, NDUFA10, NDUFA11, NDUFA13, NDUFA2, NDUFA3, NDUFA5, NDUFA7, NDUFA8, NDUFA9, NDUFAF2, NDUFAF8, NDUFB1, NDUFB11, NDUFB2, NDUFB3, NDUFB7, NDUFS6, NDUFV1, NECTIN1, NECTIN4, NEDD8, NELL2, NENF, NET1, NFAT5, NFATC2IP, NFE2L1, NFE2L2, NFIA, NFIB, NFIC, NFIL3, NFIX, NFYB, NHP2, NHSL1, NHSL3, NIBAN2, NIFK, NIPBL, NIPSNAP3A, NISCH, NMT1, NOC2L, NOP10, NOP53, NOP56, NOTCH3, NPDC1, NPEPPS, NPTN, NR1H2, NR2F6, NR3C1, NRAS, NRBP1, NRBP2, NSA2, NSFL1C, NSMCE1, NSRP1, NSUN6, NT5C3B, NTHL1, NTPCR, NTRK2, NUB1, NUCB2, NUCKS1, NUCLEOLIN, NUDT1, NUDT21, NUDT3, NUDT4, NUFIP2, NUMA1, NUP42, NXN, OARD1, OAT, OAZ1, OAZ2, OCIAD1, ODC1, OGFR, OGT, OLA1, ORAI1, ORMDL3, OSBPL1A, OSBPL9, OST4, OSTF1, OTUB1, OXA1L, OXR1, P4HB, PA2G4, PABPC1, PABPN1, PACSIN3, PAFAH1B1, PAFAH1B3, PAICS, PAK2, PALLD, PALM, PALMD, PAN3, PANK2, PAPOLA, PAPSS1, PARK7, PARM1, PATJ, PAWR, PAXX, PBDC1, PBRM1, PCM1, PCMT1, PCMTD1, PCYOX1, PDCD10, PDCD2, PDCD4, PDCD6, PDCD6IP, PDCL, PDIA4, PDLIM2, PDLIM5, PDPK1, PDXK, PDZD8, PDZRN3, PEDS1, PELI1, PEMT, PERP, PET100, PFDN6, PFKL, PFN1, PGAP2, PGLS, PHACTR4, PHAX, PHB1, PHB2, PHGDH, PHIP, PHKA2, PHLDA3, PHPT1, PICALM, PIK3C2A, PIK3C2G, PIK3R1, PIM3, PIN4, PINK1, PJA2, PKP1, PKP3, PLA2G12A, PLAAT3, PLD3, PLEC, PLEKHA1, PLEKHA3, PLEKHB2, PLEKHG3, PLEKHJ1, PLIN2, PLP2, PLPP1, PLS3, PLXDC2, PLXNB1, PMF1, PNISR, PNKD, PNN, PNRC1, POGZ, POLD2, POLE4, POLK, POLR1D, POLR2E, POLR2F, POLR2I, POLR2J, POLR2K, POLR2L, POLR3GL, POMC, POR, POU3F1, PPA1, PPCS, PPDPF, PPFIA1, PPFIBP2, PPHLN1, PPIA, PPIB, PPIC, PPL, PPM1G, PPME1, PPP1CA, PPP1CB, PPP1R13L, PPP1R14C, PPP1R1C, PPP1R3B, PPP1R3C, PPP1R7, PPP2CA, PPP2CB, PPP2R2D, PPP2R5C, PPP3CA, PPP4R3A, PPP6R2, PQBP1, PRDX1, PRDX4, PRKAR1A, PRKAR2A, PRKCSH, PRMT1, PRMT2, PRNP, PROM2, PRP4K, PRPF40A, PRPF6, PRR13, PRR9, PRRC2A, PRRC2B, PRRC2C, PRRG4, PRSS23, PRSS8, PSAP, PSD4, PSENEN, PSMA1, PSMA3, PSMA4, PSMB1, PSMB3, PSMB6, PSMC1, PSMC2, PSMC5, PSMD1, PSMD11, PSMD12, PSMD13, PSMD2, PSMD3, PSMD4, PSMD7, PSMD8, PSME1, PSME2, PSME3IP1, PSMF1, PSMG3, PSORS1C2, PTBP1, PTBP3, PTEN, PTGES3, PTGFRN, PTK7, PTMA, PTMS, PTOV1, PTPN14, PTPRA, PTPRE, PTPRF, PTPRZ1, PTRHD1, PTTG1IP, PUF60, PUM1, PUM2, PURB, PUS7L, PWWP2A, PXMP2, PYCARD, PYGL, QKI, QSER1, QSOX1, QTRT1, RAB10, RAB11A, RAB11B, RAB14, RAB18, RAB1A, RAB1B, RAB21, RAB24, RAB25, RAB2A, RAB38, RAB5A, RAB5B, RAB5C, RAB7A, RAB7B, RABAC1, RABL6, RAC1, RAD23A, RAD23B, RAD50, RAI14, RALB, RALBP1, RALY, RANBP2, RAPGEFL1, RAPH1, RARG, RARS1, RASAL2, RASSF6, RB1CC1, RBBP8, RBL2, RBM25, RBM26, RBM3, RBM5, RBM6, RBM7, RBMS1, RBP1, RBP7, RCAN3, RCC2, RDH11, RDH13, RDX, REEP3, REEP5, RELA, RER1, RERG, RETREG2, RETREG3, RFC1, RFNG, RFXANK, RGMA, RGS14, RHBDF1, RHOA, RHOB, RHOC, RHOV, RICTOR, RIF1, RING1, RIOK3, RNASET2, RNF10, RNF115, RNF13, RNF141, RNF144B, RNF149, RNF152, RNF167, RNF181, RNF187, RNF19B, RNF213, RNMT, RNPEP, RNPEPL1, RNPS1, ROCK1, ROMO1, RPA1, RPA2, RPL13A, RPL17, RPL18, RPL18A, RPL22L1, RPL28, RPL29, RPL31, RPL34, RPL35, RPL36, RPL36A, RPL37, RPL37A, RPL38, RPL4, RPL41, RPL7L1, RPL8, RPLP0, RPLP2, RPN1, RPS10, RPS11, RPS15, RPS16, RPS17, RPS19, RPS19BP1, RPS20, RPS21, RPS25, RPS26, RPS27, RPS28, RPS29, RPS3, RPS6KB2, RPS8, RRBP1, RRM1, RSBN1L, RSL24D1, RSRC1, RSRC2, RSRP1, RSU1, RTCA, RTCB, RTF1, RTKN, RTL8A, RTL8C, RTN3, RTN4, RUFY3, RUVBL1, RUVBL2, RWDD1, S100A1, S100A11, S100A14, S100A16, S100A2, S100A3, S100A4, S100A7, S100A8, S100A9, SACK1A, SACK1B, SACK1F, SACK1G, SACK1H, SAE1, SAMD1, SAMD4B, SAMD9, SAR1A, SAR1B, SARAF, SATB1, SBNO1, SBSN, SC5D, SCAF11, SCAND1, SCAP, SCARB2, SCRG1, SCRIB, SDC1, SDC2, SDC4, SDCCAG8, SDHA, SDHB, SDHD, SEC31A, SEC61A1, SEC62, SEC63, SELENBP1, SELENOP, SELENOW, SERBP1, SERF2, SERGEF, SERINC1, SERINC5, SERP1, SERPINB5, SERPINB6, SERTAD2, SESN1, SET, SETD5, SETX, SF3A3, SF3B1, SF3B2, SF3B3, SF3B5, SFN, SFPQ, SFT2D2, SFXN5, SGK1, SGPL1, SGSM3, SGTA, SH3BGRL3, SH3BP1, SH3BP5, SH3GLB1, SH3GLB2, SH3PXD2A, SHB, SHISA2, SHOC2, SHPRH, SIL1, SIRAL2, SIRPA, SIRT2, SIRT7, SKIC3, SLC12A2, SLC15A1, SLC1A6, SLC25A1, SLC25A11, SLC25A28, SLC25A37, SLC25A39, SLC25A4, SLC25A5, SLC25A6, SLC27A3, SLC2A1, SLC2A4RG, SLC30A9, SLC35F5, SLC35H1, SLC38A1, SLC38A2, SLC39A3, SLC39A4, SLC39A6, SLC39A7, SLC39A8, SLC40A1, SLC44A1, SLC44A2, SLC66A2, SLC71A1, SLC75A1, SLK, SLPI, SLTM, SLU7, SMAD1, SMAD5, SMARCA2, SMARCA5, SMARCB1, SMARCC1, SMARCD2, SMC1A, SMG1, SMG6, SMIM10L1, SMIM19, SMTN, SMYD2, SNF8, SNN, SNRNP40, SNRNP70, SNRPA, SNRPB, SNRPC, SNRPD1, SNRPD2, SNRPG, SNUPN, SNX1, SNX17, SOD2, SON, SORBS3, SORT1, SOX4, SOX9, SP3, SPAG16, SPAG7, SPATS2, SPECC1, SPEN, SPG11, SPG7, SPIN1, SPINK5, SPINT1, SPRR4, SPSB3, SPTAN1, SPTBN1, SPTLC3, SPTSSB, SQLE, SQSTM1, SRA1, SREBF1, SREBF2, SREK1, SRM, SRP14, SRP19, SRP68, SRP72, SRP9, SRPK1, SRPK2, SRRM1, SRRM2, SRSF10, SRSF3, SRSF4, SRSF5, SRSF6, SS18, SSBP3, SSR2, SSR3, SSR4, SSRP1, ST13, ST6GALNAC2, STAG2, STARD10, STARD7, STAT3, STAU1, STIM2, STIP1, STK24, STMP1, STOM, STRAP, STRN, STT3B, STUB1, STX5, STX7, STXBP2, SUCLG1, SUCO, SUGP2, SUMF1, SUMO3, SUN2, SUPT16H, SVIL, SWAP70, SYCE1L, SYF2, SYNCRIP, SYNE2, SYNGR1, SYNGR2, SYNJ2BP, SYPL1, SYTL1, SZRD1, TACC2, TACSTD2, TAF15, TAF1D, TAF7, TAGLN2, TALDO1, TANC2, TANK, TAOK1, TAOK3, TAPBP, TATDN1, TAX1BP1, TBC1D15, TBCC, TBL1X, TBL1XR1, TCEAL4, TCERG1, TCF12, TCF25, TCHH, TCP1, TECR, TENM2, TENT2, TERF2IP, TEX264, TFAP2A, TFAP2C, TFG, TFRC, TGFB1, THOC2, THRAP3, TIAM1, TIMM13, TIMM44, TIMMDC1, TIMP3, TINCR, TKT, TLE1, TLE5, TLK1, TLN1, TM4SF1, TM9SF2, TM9SF3, TMA16, TMA7, TMBIM1, TMBIM4, TMBIM6, TMC6, TMCO1, TMED2, TMED9, TMEM101, TMEM106B, TMEM109, TMEM11, TMEM123, TMEM141, TMEM14A, TMEM160, TMEM168, TMEM179B, TMEM18, TMEM208, TMEM238, TMEM250, TMEM254, TMEM256, TMEM258, TMEM259, TMEM33, TMEM41A, TMEM45A, TMEM50A, TMEM54, TMEM59, TMEM79, TMEM87A, TMPRSS13, TMSB10, TMTC3, TMX4, TNFRSF1A, TNK2, TNRC6B, TOB2, TOLLIP, TOMM5, TOMM7, TOP2B, TOP6BL, TOPORS, TOR1AIP2, TP53, TP53AIP1, TP63, TPD52L1, TPM1, TPM3, TPM4, TPR, TPRG1L, TRA2A, TRA2B, TRAF7, TRAM1, TRIM2, TRIM28, TRIM29, TRIM38, TRIM44, TRIM9, TRIOBP, TRIP11, TRPS1, TSC2, TSEN34, TSHZ2, TSPAN14, TSPAN3, TSPAN5, TSPAN6, TSPAN9, TSPO, TSPYL1, TSR1, TSR2, TST, TSTD1, TTC14, TTC17, TTC3, TTYH3, TUBA1A, TUBA1B, TUBA1C, TUBA4A, TUBB, TUBB2A, TUBB4B, TUBB6, TUBG1, TUBGCP2, TUFT1, TUG1, TUT4, TXLNA, TXNIP, TXNL4A, TYMP, U2AF2, U2SURP, UBA1, UBA52, UBAC2, UBALD2, UBAP2L, UBB, UBC, UBE2B, UBE2D3, UBE2E2, UBE2G2, UBE2H, UBE2K, UBE2M, UBE2N, UBE2Z, UBL5, UBQLN1, UBR4, UBTF, UBXN2A, UBXN6, UBXN7, UCP2, UGP2, UMPS, UNC5B, UNG, UQCC2, UQCC3, UQCR10, UQCR11, UQCRC1, UQCRC2, UQCRQ, USF2, USO1, USP1, USP16, USP33, USP34, USP47, USP48, USP7, USP8, USP9X, VAMP2, VAMP3, VAMP8, VANGL2, VCAN, VCP, VDAC1, VEZT, VGLL4, VKORC1L1, VMA21, VPS13C, VPS13D, VPS25, VPS26B, VPS28, VPS35, VPS51, VSIR, VSNL1, VTA1, VTCN1, VTI1B, WAC, WASF2, WASL, WDFY2, WDR1, WDR13, WDR18, WDR26, WDR45, WDR74, WDR77, WDR83OS, WEE1, WLS, WNK1, WSB1, WTAP, WWTR1, XPO1, XRCC5, XRCC6, XRN1, XRN2, YAP1, YBX1, YBX3, YES1, YIF1A, YIPF2, YIPF5, YPEL5, YTHDC2, YTHDF2, YWHAB, YWHAE, YWHAQ, YWHAZ, ZBTB43, ZBTB44, ZBTB7A, ZBTB7B, ZC3HAV1, ZCCHC7, ZDHHC1, ZDHHC5, ZFC3H1, ZFP36, ZFP36L1, ZFP36L2, ZFPM1, ZFR, ZFTRAF1, ZFX, ZFYVE16, ZFYVE21, ZKSCAN1, ZMAT2, ZNF106, ZNF207, ZNF280D, ZNF326, ZNF385A, ZNF428, ZNF431, ZNF524, ZNF580, ZNF581, ZNF750, ZNF770, ZNG1A

Column: 41421_2022_394_MOESM7_ESM.xlsx-MxTA-Unnamed_7
Caption: genes between the white and black hsHFs in each individual cell groups (Supplementary Table **S6**)  Supplementary table S6
Genes (1334): AATF, ABHD12, ABHD17C, ABHD5, ACAA2, ACACA, ACADVL, ACAT2, ACIN1, ACOX2, ACTB, ACTG1, ADAM15, ADAM17, ADD3, ADH5, ADIPOR2, ADSL, AGFG1, AGO3, AHCYL1, AHI1, AHNAK, AHNAK2, AHSA1, AIDA, AIMP2, AIP, AJUBA, AK2, AK3, AKAP9, AKT1, ALDH7A1, ALKBH2, ALKBH7, ALOX15B, ALYREF, AMD1, ANAPC11, ANKRD11, ANKRD36C, ANKRD39, ANP32B, ANXA1, ANXA2, AP4M1, AP5B1, APMAP, APOC1, APOE, APOOL, APTX, AQP3, ARF5, ARHGAP11A, ARHGAP24, ARHGAP28, ARHGAP33, ARID1A, ARL17A, ARLN, ARMCX3, ARMCX5, ARPC1A, ARPC5L, ARPP19, ASH2L, ASPSCR1, ASS1, ATAD5, ATF4, ATF6B, ATG4D, ATL2, ATP1B1, ATP2B4, ATP5F1B, ATP5F1D, ATP5MC1, ATP5MC3, ATP5ME, ATP5MF, ATP5PF, ATP6AP1, ATP6AP2, ATP6V0B, ATP6V0E2, ATP6V1C1, ATRAID, ATXN10, AUNIP, B3GALNT2, B3GNT5, B4GALNT4, BARX2, BASP1, BBS7, BCAP31, BCL2L12, BCL7C, BMPR2, BNC2, BNIP1, BNIP2, BOP1, BRD10, BRI3, BRIX1, BUB3, C11orf71, C12orf57, C15orf40, C1orf122, C1orf56, C5orf15, C5orf24, C5orf46, CA2, CACYBP, CALHM2, CALHM4, CALML3, CALML5, CALN1, CAMK1, CAMK2N1, CAPNS2, CARD18, CASP6, CAT, CAVIN3, CBLC, CBR4, CBX1, CCDC106, CCDC14, CCDC171, CCDC28B, CCDC50, CCDC61, CCNB1, CCNB2, CCNE1, CCNE2, CCNI, CCT2, CCT5, CCT7, CCT8, CCZ1, CD109, CD151, CD164, CD2BP2, CD59, CD74, CD82, CD9, CDADC1, CDC123, CDC20, CDC42, CDC45, CDC6, CDCA4, CDH1, CDK2AP2, CDK6, CDKN2C, CDKN3, CDS1, CEBPA, CEBPB, CEBPZ, CELF1, CELSR2, CENPC, CENPH, CENPQ, CENPW, CEP63, CEP85, CEP89, CERS6, CFAP20, CHCHD10, CHCHD3, CHCHD6, CHCHD7, CHD1, CHD4, CHI3L1, CHLSN, CHMP5, CHPT1, CIAO2A, CIAO2B, CISD3, CIT, CITED4, CKAP5, CKB, CKMT1A, CKMT1B, CLDN1, CLDN23, CLDN4, CLEC11A, CLIC3, CLSPN, CLTB, CLXN, CMC2, CMTM6, CMTM8, CNN2, CNOT11, CNOT12, CNOT4, CNOT6L, COL17A1, COLGALT1, COMMD2, COMMD3, COPA, COPS2, COPS3, COPS4, COPS6, COPZ2, COQ10B, COQ3, COQ4, COX17, COX4I1, COX5A, COX6B1, COX7A2, COX7B, COX8A, COXFA4L2, CPA6, CPE, CRABP2, CREB5, CREBZF, CRELD2, CRIP2, CRTAP, CSAD, CSNK2B, CSRP1, CST6, CSTA, CSTB, CTNNA1, CTNNAL1, CTNNB1, CTSB, CTSV, CTTN, CXCL14, CXXC5, CYB5A, CYBA, CYC1, CYRIB, DACH1, DAP3, DAPL1, DCAF15, DCAF5, DCN, DCP2, DCT, DDT, DDX17, DDX18, DDX27, DDX39A, DDX49, DDX56, DDX6, DEGS1, DEK, DENND10, DERL1, DEXI, DGCR8, DHRS7, DIAPH1, DIDO1, DIPK2A, DLX2, DLX4, DMD, DMKN, DNAJA2, DNAJA3, DNAJC1, DNAJC15, DNAJC5, DNASE2, DNPEP, DOCK8, DPM3, DR1, DRAP1, DSC2, DSC3, DSG1, DSG2, DSP, DST, DTD1, DUSP1, DUSP2, DUT, DYNC1I1, DYNC2I2, DYNLL2, E2F1, EBP, ECE2, ECI1, ECT2, EDARADD, EFHD2, EFNA1, EGFR, EGR1, EIF1AX, EIF2AK4, EIF3A, EIF3K, EIF4A2, EIF4A3, EIF4B, EIF4EBP1, ELAC2, ELMO3, ELOB, ELP2, EMC2, EMC6, EMC8, EMD, EML4, EMP2, ENO1, ENOSF1, EPHA1, EPN2, EPS8, EPS8L2, ERO1A, ERP44, ESCO1, ETFA, EXD3, EXOSC1, EXOSC10, EXOSC4, EXOSC5, EXOSC8, FABP5, FABP9, FAIM, FAM111A, FAM114A1, FAM174A, FAM193B, FAM204A, FAP, FARP2, FASTKD4, FBH1, FBN2, FBXL15, FBXO30, FBXO7, FBXW9, FDFT1, FDX1, FEM1A, FEN1, FEZ2, FGF2, FGFBP1, FGFR3, FHDC1, FHL3, FKBP10, FKBP3, FLAD1, FLNA, FLRT3, FLVCR1, FN3KRP, FOS, FOXK2, FOXN3, FOXO3, FOXRED1, FRMD8, FRS2, FRZB, FTH1, FTL, FUBP1, FUOM, FUS, GABARAP, GALK1, GALNT3, GAPDH, GATM, GCHFR, GCSH, GET3, GFPT1, GGA1, GGCX, GGH, GHITM, GID8, GJB2, GK5, GLRX2, GLRX3, GLRX5, GLUL, GMPPB, GNAI1, GNB2, GNL2, GOLGA2, GOLGB1, GOLIM4, GOPC, GOSR1, GPAA1, GPAM, GPATCH8, GPBP1, GPC1, GPKOW, GPNMB, GPR15LG, GPSM2, GRAMD4, GRK6, GRN, GRPEL1, GSTO2, GSTT2B, GTF2B, GTF2H2, GTPBP6, GUK1, H1-1, H2AC25, H2AX, H2AZ1, H2BC9, H4C3, HABP4, HACL1, HAGH, HDAC1, HDIP1, HECA, HES4, HIPK2, HLA-A, HM13, HMCES, HMGB1, HMGCS1, HMGN3, HMGN5, HNRNPA2B1, HNRNPA3, HNRNPDL, HNRNPH1, HNRNPUL1, HOPX, HOXA7, HPRT1, HPS4, HRAS, HSD17B10, HSD17B4, HSD17B7, HSPA14, HSPA1B, HSPA2, HSPA8, HSPB1, HSPBP1, HSPD1, HSPE1, IAH1, ID3, IDH2, IDH3A, IDH3G, IER2, IFFO2, IFI27L2, IFT81, IGFBP4, IGFBP7, IGSF9, IK, IKBIP, ILF2, ILF3, IMPDH2, INKA1, INPP1, IRF6, IRX1, IRX3, ISCA2, ISOC1, ITFG1, ITGA6, ITGB1, ITM2B, JPT1, JRKL, JUN, JUND, KAT2A, KCNK7, KCTD6, KDELR2, KDM1A, KDM3B, KEAP1, KIAA0319L, KIF2C, KIF5C, KIFC1, KLC3, KLF6, KLHL42, KPNA2, KPTN, KRAS, KRT1, KRT10, KRT14, KRT15, KRT16, KRT17, KRT19, KRT23, KRT25, KRT27, KRT28, KRT31, KRT32, KRT35, KRT5, KRT6A, KRT6B, KRT73, KRT75, KRT81, KRT85, KRT86, KRTAP11-1, KXD1, LAGE3, LAMP1, LAMP5, LAMTOR1, LAMTOR3, LAP3, LARP1, LDHA, LDHB, LEPROT, LETM1, LGALS1, LGALS3, LGALS7, LGALS7B, LGMN, LGR4, LHPP, LIG1, LIMS1, LLGL2, LMAN1, LMAN2, LMF2, LMNA, LMO4, LOXL1, LPIN1, LRFN4, LRP10, LRP12, LRP6, LRRC42, LRRC47, LRRC59, LRRC75A, LRRFIP1, LSM1, LTBP3, LTBR, LUZP1, LY6D, LY6E, LYG2, LYPD1, LYPD3, MACROH2A2, MAFB, MAK16, MAP2K2, MAP3K13, MAP4K5, MAPRE3, MARCKS, MATK, MBD1, MCM6, MCM7, MCRIP1, MCUB, MDFI, MDH2, MDM2, MDM4, MEA1, MELK, METAP2, METTL9, MFHAS1, MGP, MIB2, MICOS13, MID1IP1, MIDEAS, MIOS, MIPEP, MKKS, MKNK1, MKNK2, MLEC, MLXIP, MMAB, MMP14, MON1A, MOXD1, MPDU1, MPLKIP, MPP7, MPV17L2, MPZL1, MRC2, MRI1, MRPL12, MRPL13, MRPL17, MRPL2, MRPL22, MRPL23, MRPL35, MRPL37, MRPL39, MRPL42, MRPL44, MRPL54, MRPL57, MRPL9, MRPS17, MRPS18C, MRPS23, MRPS30, MRPS34, MRS2, MSI2, MSL3, MSN, MSX1, MSX2, MT-ATP6, MT-CO1, MT-CO2, MT-CO3, MT-CYB, MT-ND2, MT-ND3, MT-ND4, MT-ND6, MT1M, MT1X, MT2A, MT4, MTCH1, MTCH2, MTF2, MTG2, MTMR14, MTMR4, MTPN, MTX1, MUS81, MVD, MVK, MXD3, MYBL2, MYC, MYCBP, MYCN, MYG1, MYH9, MYL12B, MYNN, MYO10, MYO1C, MYO5B, MZT2A, N4BP1, NAA10, NAA15, NABP2, NADK, NAGK, NAP1L4, NAPA, NARS1, NAT9, NCBP2AS2, NCK1, NCK2, NDE1, NDFIP1, NDUFA10, NDUFA13, NDUFA3, NDUFA5, NDUFA6, NDUFA7, NDUFA9, NDUFAF2, NDUFB10, NDUFB2, NDUFB9, NDUFS4, NDUFS8, NDUFV1, NECTIN4, NEK4, NFATC2IP, NFE2L3, NFIB, NFIL3, NFKBIA, NFYC, NIP7, NIPAL1, NIPBL, NIT2, NLRP2, NMT1, NMU, NOA1, NOC2L, NOL7, NONO, NOP10, NOP14, NOP16, NOSIP, NOTCH3, NOTUM, NPTN, NPW, NRDC, NRP2, NSD1, NSMCE1, NSMCE3, NT5DC2, NTAN1, NUAK1, NUCB1, NUCLEOLIN, NUDC, NUDT1, NUDT22, NUDT5, NUDT8, NUMA1, NUP37, NUP54, NUP93, NUS1, OCA2, OFD1, OGA, ORC3, ORC4, ORMDL2, OSBPL1A, OTUB1, OTUD6B, OXA1L, OXSM, P3H1, P4HB, PA2G4, PAAF1, PABPC1, PAIP2B, PAK1, PALMD, PAXX, PBRM1, PCBP2, PCDH19, PCID2, PCM1, PDCD11, PDCD4, PDCD5, PDHB, PDK3, PDXDC1, PDZRN3, PEF1, PEPD, PERP, PEX1, PFDN6, PFN1, PGAM1, PGAP1, PGD, PHF5A, PHGDH, PIAS2, PIGF, PIGK, PIGL, PIGP, PIGX, PIK3CA, PIK3R1, PILRB, PITPNM1, PKP3, PLAT, PLD3, PLEC, PLEKHB2, PLEKHH1, PLEKHH3, PLIN2, PLIN3, PLP2, PLS3, PMEL, POLD2, POLD3, POLDIP2, POLR2E, POLR2F, POLR2G, POLR2I, POLR2L, POMC, PON2, POP4, PPA2, PPAN, PPDPF, PPIB, PPIE, PPIG, PPP1CB, PPP1R14B, PPP1R14C, PPP1R35, PPP2R1B, PPP2R5C, PPP4C, PRDX2, PRELID1, PRKAG1, PRMT2, PRMT5, PRNP, PRPSAP2, PRR5L, PRR9, PRRG4, PRXL2A, PSAT1, PSENEN, PSIP1, PSMA1, PSMA7, PSMB2, PSMB3, PSMC1, PSMC3, PSMC4, PSMD3, PSMD7, PSMD8, PSMD9, PSMF1, PSORS1C2, PTCH2, PTDSS2, PTN, PTRH2, PTTG1, PUF60, PURB, PXMP4, PYGL, QDPR, QSER1, QTRT1, RAB25, RAB4A, RAB7B, RAB9A, RABEP1, RABEPK, RABGGTA, RABL6, RAD23A, RAD23B, RAD51C, RAMP1, RANBP2, RAP2A, RAP2B, RAP2C, RAPGEFL1, RARRES2, RARS1, RASA2, RASSF9, RBBP8, RBIS, RBL2, RBM26, RBM8A, RBP1, RDH12, RDX, RFC5, RGS14, RHOC, RHOV, RIOK3, RLIG1, RMND5B, RND3, RNF13, RNF145, RNF167, RNF168, RNMT, ROBO1, ROCK2, ROMO1, RPL17, RPL22L1, RPL36AL, RPLP2, RPP38, RPP40, RPS10, RPS15, RPS26, RPS6KA4, RPS6KB2, RPS8, RPUSD1, RRAGA, RSRC1, RSRP1, RTF1, RTF2, RTL8A, RUVBL2, RWDD1, S100A11, S100A14, S100A16, S100A2, S100A3, S100A6, S100A7, S100A8, S100A9, SAMD5, SAP30L, SASS6, SBDS, SBSN, SCAF11, SCAND1, SCARB1, SCNM1, SCO2, SCUBE2, SCYL3, SDC1, SDC2, SDCBP, SDCCAG8, SDF2, SDF2L1, SDF4, SDHAF1, SDHAF3, SDHB, SECISBP2, SELENBP1, SELENON, SELENOP, SELENOS, SENP5, SERF2, SERINC1, SERINC3, SERTAD2, SETD5, SF3B1, SF3B5, SFN, SFRP1, SGO2, SH3BGRL3, SH3GLB1, SH3YL1, SHKBP1, SHMT1, SHOC2, SIL1, SIRT6, SLC15A1, SLC25A1, SLC25A11, SLC25A39, SLC30A1, SLC35B2, SLC37A4, SLC38A1, SLC38A5, SLC39A11, SLC39A4, SLC39A6, SLC39A8, SLC43A3, SLC44A2, SLC4A7, SLC7A8, SLK, SLPI, SLTM, SMAGP, SMARCA4, SMARCB1, SMARCC1, SMC1A, SMCO4, SMIM14, SMIM30, SMPDL3A, SNAP23, SNAPC2, SNRPG, SNTB2, SNU13, SNX18, SNX2, SNX7, SORL1, SOX12, SOX9, SPARC, SPEN, SPINK5, SPINT1, SPINT2, SPRR1B, SPRR2D, SPRR4, SPRYD4, SPTSSA, SPTSSB, SQLE, SRM, SRP72, SRPK1, SRSF10, SSB, SSR1, SSU72, STAG2, STARD10, STEAP1, STEAP2, STK17B, STT3B, STX19, SUB1, SUCO, SULT2B1, SUV39H2, SYNCRIP, SYNE2, SYT7, TACSTD2, TAF10, TAGLN2, TARS1, TASOR2, TAX1BP1, TAX1BP3, TBC1D14, TBL1XR1, TBL3, TCAF1, TCEA1, TCEAL1, TCF3, TECR, TENT2, TESC, TFAM, TFCP2, THAP11, THBD, THRA, THUMPD2, TIMM13, TIMM17B, TIMM22, TIMM44, TIMM50, TIMP3, TLCD1, TLE4, TLK2, TM2D3, TM4SF1, TMA16, TMBIM6, TMEM106C, TMEM11, TMEM115, TMEM141, TMEM147, TMEM14B, TMEM165, TMEM191B, TMEM219, TMEM242, TMEM254, TMEM267, TMEM38B, TMEM54, TMEM70, TMEM79, TMEM91, TMEM97, TMEM9B, TMPO, TMSB10, TMSB15A, TMT1A, TMTC1, TNFRSF12A, TNFRSF1A, TNFSF10, TNPO3, TOB1, TOM1L1, TOM1L2, TOMM22, TOMM5, TOMM7, TOP2A, TOP2B, TOPORS, TP53I3, TP63, TPD52, TPGS2, TPI1, TPM1, TPRG1, TPST2, TRA2B, TRAF4, TRAP1, TRAPPC12, TRIM25, TRIM37, TRIM44, TRMT112, TRMT6, TRUB2, TSC2, TSC22D4, TSPAN4, TSPAN6, TSPO, TSR2, TSR3, TTC1, TTC39C, TTF1, TTK, TUBA1A, TUBA1B, TUBA1C, TUBA4A, TUBB2A, TUBB4B, TUBB6, TUBE1, TUBG1, TULP4, TUSC1, TUSC2, TXN2, TYMP, UBAC1, UBAC2, UBE2A, UBE2C, UBE2G2, UBE2I, UBE2N, UBE2S, UBE3A, UBQLN1, UBTF, UCHL3, UFL1, UGCG, UQCC4, UQCC5, UQCRC1, UQCRC2, UQCRFS1, UQCRQ, URM1, USE1, USF2, USP16, USP36, USP39, USP4, USP40, UTP4, UTP6, UXT, VAMP3, VBP1, VCPKMT, VEGFB, VIM, VPS13A, VPS13C, VPS29, VRK1, VSNL1, WBP2, WDR18, WDR20, WDR41, WDR46, WDR74, WDR83OS, WNK1, XBP1, XIAP, YEATS2, YEATS4, YIF1A, YIF1B, YJU2, YTHDF2, YWHAE, YWHAH, YWHAZ, ZBED11, ZBED6, ZBTB43, ZBTB7A, ZBTB7C, ZBTB8A, ZC3H15, ZDHHC6, ZFAND2A, ZFPL1, ZHX1, ZMAT5, ZNF195, ZNF219, ZNF22, ZNF3, ZNF430, ZNF562, ZNF605, ZNF664, ZNF677, ZNF711, ZNF750, ZNF768, ZNG1A, ZNG1E, ZNRF3, ZRANB1, ZRANB2, ZSWIM8
